Paper: PMC9174007
Source: Rummagene, which extracts columns of genes from supplementary tables. Genes are given as human symbols even where the study used another organism, and not in the table's order.

Column: 4755514.f1.docx-1-Subgroups_Markers
Caption: Supplementary Table 1. Class-crossed markers on the spermatogonial stem cell pool and type A spermatogonia in testes and cultured (or isolated) spermatogonia in vertebrates. Supplementary Table 2. Molecular markers on the spermatogonial stem cell pool and type A spermatogonia in testes and cultured (or isolated) spermatogonia in mammals  Click here for additional data file
Genes (9): CXCR4, RPS19, LIN28A, SOX2, CD9, MAGEA4, ID4, UTF1, PAX7
